Paper: PMC8047177
Source: Rummagene, which extracts columns of genes from supplementary tables. Genes are given as human symbols even where the study used another organism, and not in the table's order.

Column: mmc1.xls-Identified_proteins-Gene_Symbol
Genes (191): A1BG, A2M, ABCB9, ACTB, AFM, AGT, AHSG, AKAP9, ALB, ALG5, AMBP, AMY2B, ANKHD1, AP2B1, AP4B1, APOA1, APOA2, APOA4, APOB, APOC3, APOH, AZGP1, B2M, BDP1, BNIP2, C1S, C3, C4BPA, C5, C6, C7, C8A, C8B, C8G, C9, CAD, CADM1, CARD10, CCDC80, CCND1, CFB, CFH, CFI, CHIA, CLEC1A, CLEC3B, CLU, COQ8A, CP, CPAMD8, CRLF3, CRP, CYP20A1, CYTH1, DCAF5, DHX16, DNAH11, DNHD1, DPY19L4, DST, DUOXA1, ELMO1, EPS8L1, F12, F13A1, F2, F5, F9, FAM81A, FASTK, FBLN1, FETUB, FGA, FGB, FGG, FLNB, FN1, FXR2, GC, GPX3, GSDMB, GSN, GTSF1L, HAUS3, HBB, HEATR5B, HECTD2, HGFAC, HOXD3, HP, HPX, HRG, HUWE1, IGFALS, INHA, IPO8, ITIH1, ITIH2, ITIH3, ITIH4, JAG1, KIF13B, KLF17, KMT2C, KNG1, KRAS, KRT7, LDHB, LRG1, LRRC4C, LRRK2, LSMEM1, LUM, MAP3K5, MECR, MGAM, NDOR1, NDUFAF4, NDUFB11, NEK2, NFIL3, ORM1, PANK3, PGLYRP2, PGP, PIBF1, PLG, PON1, PPP1R37, PREX2, PSMD1, PTPRR, PYROXD1, RAI1, RBP4, RELT, RIMS2, RIMS3, RPS6KC1, RTRAF, SCN2A, SERPINA1, SERPINA10, SERPINA3, SERPINA5, SERPINA6, SERPINA7, SERPINC1, SERPIND1, SERPINE2, SERPINF1, SERPINF2, SERPING1, SH3GL1, SH3TC1, SHBG, SLC12A7, SLC4A1, SOD3, SPHKAP, SPINK5, SRGN, ST8SIA4, STAG3, STUB1, SUGT1, SYCP1, SYT12, TAF1, TBC1D4, TCEANC2, TF, TMEM186, TTN, TTR, TUBB6, TYK2, UBR4, USP2, UTRN, VCAN, VNN1, VPS28, VTN, VWA3B, VWA5B1, XIRP2, ZCCHC7, ZNF618, ZPBP2, ZSWIM3
